Paper: PMC13576544
Gene lists read by software from the paper's tables and supplementary files (Rummagene). Names were converted to human gene symbols, whatever the organism studied; row order is not kept.

Column: JPN-110-642-s001.docx-0-Gene
Genes (13): SLC2A2, ATP5MC1, SLC15A1, SLC2A5, TNF, CXCL8, ICAM1, GPI, OCLN, SDHA, SLC5A1, CCL2, CLDN3

Column: JPN-110-642-s001.docx-2-
Genes (10): SLC5A1, TNF, SLC2A2, SLC15A1, CLDN3, OCLN, SLC2A5, CCL2, CXCL8, ICAM1

Column: JPN-110-642-s001.docx-3-Unnamed_0
Genes (5): OCLN, CCL2, ICAM1, CXCL8, CLDN3
